Paper: PMC11440708
Gene lists read by software from the paper's tables and supplementary files (Rummagene). Names were converted to human gene symbols, whatever the organism studied; row order is not kept.

Column: 12885_2024_12973_MOESM1_ESM.pdf-0-Antibody_Specificity
Genes (27): TRAPPC4 ATP1A1 AP3D1 TFRC CLSTN1 BID NDUFS4 PON3 ENPP2 PRKCD MARS1 ATN1 WFS1 YWHAG JUNB VASN SH3PXD2B BCAR1 GRK2 MMP1 JAG2 MYBBP1A EPRS1 CTSA ECT2 PIP5K1C NCOR2

Column: 12885_2024_12973_MOESM1_ESM.pdf-1-SLC6A8
Genes (36): MED15 SRP72 RHOG ELOVL7 PIGU COQ10A EGLN3 TMEM33 HSPA13 CYP2B6 NCOA7 DYNLL1 MAP7D1 SLC61A1 ATP13A1 E2F4 HCFC1 TMEM120A NCBP2 MOGAT2 SPRYD3 DUS1L CDC25B SLC39A13 KLF10 FTSJ1 SLBP FABP5 GNS RNF4 ZDHHC5 WSB2 RGS19 USP11 PACS1 HOMER3
